Gene lists read by software from the paper's tables and supplementary files (Rummagene). Names were converted to human gene symbols, whatever the organism studied; row order is not kept.

Genes (17): GPANK1, EGFL8, DUSP1, TAP2, TNXB, PRR5L, HLA-DOB, FLG, PRRC2A, HLA-B, NOTCH4, CSNK2B, PBX2, MICA, C6orf47, SLC9A4, AGPAT1
Column: 41467_2021_26783_MOESM3_ESM.xlsx-Supplementary_Data_7-GENE
Caption: In total 2**1**  Supplementary Data 1–14

Paper: PMC8595373
